Paper: PMC10014620
Source: Rummagene, which extracts columns of genes from supplementary tables. Genes are given as human symbols even where the study used another organism, and not in the table's order.

Column: fonc-13-1129140.nxml--Protein_product
Caption: products of the AR-V7 target genes, with a plethora of options available, summarised in **Table 3**  Druggable strategies targeting protein products of AR-V7 target genesET-2ETS2UBE2CNPCRCD98hcNUP210IAP-2Cyclin A2AKT1CDK1UGTB17CDC20N-cadherinZNT7B4GALT1SNX14HIF1α
Genes (11): CDC20 UBE2C ETS2 AKT1 BIRC2 B4GALT1 SNX14 SLC30A7 EDN2 NUP210 CDK1
